Paper: PMC12869252 (part 3 of 12)
Gene lists read by software from the paper's tables and supplementary files (Rummagene). Names were converted to human gene symbols, whatever the organism studied; row order is not kept.

Column: mmc1.xlsx-ST8-Unnamed_185
Genes (47): ALDH3A1 IL20RA FAM3D CYTH3 CA9 ITGB1BP2 CEP164 GMFG APOD RBP1 DOK2 LILRB5 CNTN1 SKAP2 CA13 TNNI3 LPP DAB2 KITLG EPCAM MAPT ROBO4 ADAM15 TOP1 FEN1 ITIH5 TJAP1 MAP2K6 WASF3 DPT FGF2 EPHB6 KRT17 FOXO1 TPSD1 SOX2 RELB SLC1A4 SRC PPM1A NOP56 ASRGL1 RAC3 MTR SH2B3 TACC3 CSPG5

Column: mmc1.xlsx-ST8-Unnamed_186
Genes (48): IL10RA GRK5 MMP15 CEP350 RBPMS LIF GMPR ANXA10 SCARA5 EDEM2 PM20D1 NUDT2 KRT14 GZMB LSM1 CHAC2 ITIH5 GNE LAT2 RGL2 TP73 TNFRSF8 CEP290 VCPKMT TSC1 FOLR3 ITGA11 KCNIP4 TP53BP1 TEX101 SH2B3 OMG ZCCHC8 MFAP3L CEACAM6 PROK1 ANGPT1 MSLN FOSB BCAN TMOD4 LYN TNFRSF1B EVI5 MICALL2 RRP15 SLITRK6 CEP164

Column: mmc1.xlsx-ST8-Unnamed_187
Genes (46): RPE SLC1A4 NFATC1 MICALL2 TST AFAP1 CXCL1 NPTX2 NDST1 BANK1 PRR5 RELB MAP2K6 TP73 ITIH5 PRTFDC1 CCNE1 RASA1 MANEAL GIPC3 UBAC1 MKI67 SCP2 EPCAM ITGAX CSPG5 MET NFKB2 CCL28 VIM COLEC12 STK4 ANGPT1 MYOM1 CRYM RAB27B CEP152 CYTH3 PIK3AP1 ERC2 NOP56 PRG2 ERN1 FOXO3 VSIG10L TRDMT1

Column: mmc1.xlsx-ST8-Unnamed_188
Genes (47): FAM3D CEP152 VCPKMT LAT2 ICA1 PDRG1 ATXN2 ROBO4 ST8SIA1 FCGR3B PER3 VIM GPNMB RGL2 GSAP CEACAM6 NCF2 WASF3 GSTT2B STEAP4 CFH PPM1B ANGPT1 BIN2 BATF MAP4K5 PDP1 ANKRD54 NFATC1 COL24A1 KCNIP4 USP47 ALDH3A1 CPLX2 ADAMTS8 CNTN1 DAPP1 EDEM2 TGFB2 RBPMS2 PAIP2B COL9A2 FGF2 CRYM C1QTNF9 LYN ANKRA2

Column: mmc1.xlsx-ST8-Unnamed_189
Genes (45): COL9A2 CXCL1 CPOX HMOX1 CASP8 CXCL14 VCPKMT SLC28A1 MYOM1 HSPG2 RAB3GAP1 DNAJA4 FCGR3B PKN3 MTSS1 DDX39A MEP1B YES1 CHL1 DLL4 SH2B3 ITM2A PRL PDLIM5 MTR CA2 ZCCHC8 GOPC RRP15 CEP350 EPCAM ICA1 AGR2 ROBO4 CYTH3 MLLT1 MNDA ATF2 CHGA ACHE CD3E STX3 WASF3 MASP1 FXYD5

Column: mmc1.xlsx-ST8-Unnamed_190
Genes (45): RRP15 CSPG5 RAB3GAP1 GSAP STX7 GTF2IRD1 CEP350 GIPC3 ZFYVE19 PTTG1 DCTN2 OLFM4 CCL19 CDKN2D CLMP ERC2 MAGEA3 LYN PLA2G4A KCNC4 DNAJC6 RAB33A TP53BP1 NUDT2 LSM1 CPAP NEXN VTA1 MNAT1 COL2A1 ITM2A ITGA11 PIK3AP1 CYTH3 ATXN10 OGN NRGN NPPB MSLN GBP2 CYB5A IL1B SCP2 PCSK7 GPHA2

Column: mmc1.xlsx-ST8-Unnamed_191
Genes (45): KCNIP4 SLITRK6 IL20RB STX1B CXCL1 ITGA11 RASA1 CTF1 MAP4K5 KRT14 GRAP2 SFTPA2 CA13 ITGAX CCL19 NAGA PCSK7 SCP2 CEP350 FLI1 BMP4 DUSP3 MYOM3 RGS10 EVI2B ACADSB PSMG3 UBAC1 APPL2 PRTFDC1 GSTM4 WASF3 APOE MUC16 CSPG5 CTSO NFAT5 CDK1 TOP1 CEP112 SAP18 IGHMBP2 EDEM2 DOK1 SH3BGRL2

Column: mmc1.xlsx-ST8-Unnamed_192
Genes (44): HRAS SCARB1 TP53BP1 SLC1A4 RELB NRXN3 VWA1 DAPP1 ELAVL4 IL33 ROBO4 CHGA MTSS1 DLG4 CASP9 SMARCA2 MET PGLYRP4 HSD17B3 TDRKH CEP350 LRP2 GSAP TMEM106A LILRB5 MXRA8 CORO6 CEP152 IL11 SMPD3 NEK7 EPCAM ACADM PLA2G4A ANGPT1 CEP112 PDP1 MTR SHD DNAJC6 ST8SIA1 MYOM1 EDEM2 AK1

Column: mmc1.xlsx-ST8-Unnamed_193
Genes (44): PLA2G4A PSMG3 CHL1 BCL7A IL33 ITGAX COL9A2 ADAMTS8 MXRA8 BATF SSB FRMD4B PCSK7 RGS10 PRKG1 DLG4 SPON2 WAS OLR1 MGLL REN SFTPA2 CD1C RRP15 MYOM2 ROBO4 LTB SH2B3 EPCAM CYTH3 CEP290 MRI1 WASF3 GSAP FGD3 NEDD4L ZCCHC8 DLL4 MYL4 PSMG4 GALNT3 CSPG5 LHPP ANGPT1

Column: mmc1.xlsx-ST8-Unnamed_194
Genes (48): MAPT MMP15 LAT SUMF1 TBL1X REEP4 RAB3GAP1 ASRGL1 SFTPA2 NPTX2 MGLL CPOX CACNA1C CLIP2 SLC51B CEP350 STK4 PRKD2 FBLN2 AOC1 S100A14 CLASP1 DGKZ IL1B SPTBN2 MMP1 EDEM2 PRKG1 GSAP SV2A ITGAX EIF2AK3 CEP164 MYOM1 GRIK2 SIRT1 RASA1 GSTT2B COL28A1 EDAR IL7R RRP15 CD1C BCR ST8SIA1 SOX2 KCNC4 PTTG1

Column: mmc1.xlsx-ST8-Unnamed_195
Genes (50): WAS OMD CLASP1 RBPMS FH SPRED2 ICA1 REEP4 SMPD3 WASF3 IL10RA RGL2 EVPL CORO1A RAB39B MLLT1 DNM1 HPCAL1 DAB2 IL2RG LDLRAP1 KCNIP4 IFIT1 DOK1 ACHE ITGAX TIMM8A RGS10 TOP1 GSAP CASP3 TMED1 RILPL2 SPTBN2 NTF4 MAP4K5 IL1B KRT14 SCP2 SSC5D ITIH5 CLPS CSPG5 AFAP1 MMP15 VCAM1 PRND SLC39A14 SSH3 CRYZL1

Column: mmc1.xlsx-ST8-Unnamed_196
Genes (49): EDEM2 PCDHB15 ERBB4 LMOD1 NRGN MYL1 PTPN9 SESTD1 CRYM CEP170 PDE5A ENPEP ROBO4 TMED1 SAP18 TOP1 CRNN LILRB5 NRXN3 RASA1 NCF2 NGFR KRT17 EPHX2 MAP2K6 SMPDL3B BLVRB WAS SV2A SLC1A4 CLIP2 CEP350 GNE ANXA3 APOD TRDMT1 STK24 PPP2R5A AMY2B REEP4 KRT8 DAPP1 CACNA1C RAB3GAP1 MTSS1 IL1A ASRGL1 PPM1B PCDH17

Column: mmc1.xlsx-ST8-Unnamed_197
Genes (46): TOP1 VCPKMT MAP4K5 EPCAM DDX39A ASRGL1 PLA2G4A NGFR ANKRA2 PPP1R12A BMP4 WASF1 AKR1B10 SF3B4 STEAP4 CAPN3 ARG2 TIMM8A CSPG5 NEK7 IDS CDKN2D TBL1X RNF43 FOSB DLL4 NFAT5 ERBB4 NMI RRP15 PVALB CD164L2 CRNN CORO6 TIE1 TP53BP1 MFAP3L MMP15 REG3G TRIM25 RAB3GAP1 HEBP1 LYPD3 SCARB1 VASN VCAN

Column: mmc1.xlsx-ST8-Unnamed_198
Genes (48): FN1 TDRKH SDK2 SSBP1 KIF22 CLEC14A EGF TOP1 GTF2IRD1 NRGN SUMF1 TRIM5 NUDT15 CST7 EDEM2 SH2B3 BCL7A PVALB MRPS16 PFKFB2 EVPL MYBPC2 FRZB VCAM1 CCL19 SCP2 FGF2 ATF2 ATXN2 EPB41L5 MTSS1 OTOA GSAP MMP15 TSPAN8 EFNB2 SLC51B CEP290 ACADM FGD3 BIN2 PNMA2 TSPAN1 COL24A1 CYTH3 TANK PARD3 ARHGEF10

Column: mmc1.xlsx-ST8-Unnamed_199
Genes (48): DDX39A IL10RA ROBO4 KCNIP4 MAP3K5 OMD CADPS AOC1 PFKFB2 TSPAN8 ITGAX ANG SHMT1 PADI4 APPL2 EVPL CASP1 WASF3 NAGA CEND1 KRT17 TP53BP1 FXYD5 CPAP IL7R SMPD3 CST1 STXBP1 SH3BGRL2 NUDT2 GBP4 PRR5 CHL1 BMP4 PTTG1 MRPS16 CXCL14 PDGFA SLC39A14 AMPD3 SUMF1 TOP1 FOXO3 VASH1 ATP6V1G2 CACNA1C FZD8 TLR2

Column: mmc1.xlsx-ST8-Unnamed_200
Genes (47): ITGA6 CCDC50 CASP9 KLHL41 SHD TLR2 SCARB1 RBPMS2 STEAP4 MZT1 AKR1B10 GMPR GTF2IRD1 KAZN CALB2 LPP CARHSP1 MYOM2 CLASP1 CRTAP SV2A CEP152 CLIP2 SDCCAG8 ASRGL1 CRNN RAB39B NOP56 ACADM VASH1 TACC3 MMP15 CPOX CADPS ATXN10 SPRED2 MANEAL LYAR CEP350 CCL19 WFIKKN1 HIP1 CAPN3 FZD8 NRXN3 EVI2B CACNA1C

Column: mmc1.xlsx-ST8-Unnamed_201
Genes (49): CRTAP NEDD4L CAPN3 MMP15 SHD VTCN1 EFNB2 DAB2 EDIL3 ROBO4 ATXN2 GIPC3 SSBP1 PRC1 MYL4 NID2 SCARB1 GLT8D2 CPXM1 KRT17 MFAP3L PRKG1 GMPR CASP7 EIF2AK3 CACNA1C PER3 AKR1B10 NFU1 NCF2 PLEKHO1 MRPS16 AMY2B GIPR MZT1 CSPG5 CEP350 WASF1 RBP1 SAXO6 ROBO1 MDGA1 DOK1 GNE CEP112 TSPAN1 ADAM15 TOP1 ACHE

Column: mmc1.xlsx-ST8-Unnamed_202
Genes (45): MAEA RWDD1 IFIT3 COL28A1 WASF1 CLASP1 CYB5A PFKFB2 CD3E PTEN BANK1 CEP164 MTSS1 KRT14 CEP350 AMPD3 ANXA4 BRD3 CCL26 BLVRB SSBP1 DLG4 MRPS16 MDGA1 C1QTNF9 LY75 EDEM2 SIRT1 BGLAP PRG2 SERPINH1 MNDA ANKRD54 FRMD4B RAB39B FOSB EFHD1 NID2 ANXA3 RPE SSB RRP15 FN1 PLCB2 EPCAM

Column: mmc1.xlsx-ST8-Unnamed_203
Genes (46): MSLN RAB39B TLR2 TRAF2 CST7 CXCL3 EPHB4 BLVRB IL1A GOPC IMPA1 PTPN6 S100A3 CASP7 ARHGEF10 BIN2 MMP1 BCL7A AMY2B TST S100A14 DDX39A PFKFB2 GSAP CHP1 CLASP1 CA2 SCP2 FEN1 FOXO3 ST3GAL1 C1QTNF9 SERPINE2 TMED4 HPCAL1 MMP15 SLK NFAT5 ATP6V1G2 KAZALD1 CRYZL1 EDIL3 TPSD1 WASF1 ITIH5 CSPG5

Column: mmc1.xlsx-ST8-Unnamed_204
Genes (45): MDGA1 PRR5 COL2A1 CA13 SRC SPTBN2 WASF3 FCGR3B DNM1 ITGAX SPINK8 PDIA5 LY75 MRPS16 EVPL AMY2B ARG2 GTF2IRD1 KIAA1549 MMP15 KRT17 ARHGEF5 SMAD3 TNFSF11 CASP8 GCLM PFKFB2 PPP1R12B GRK5 OPHN1 CCDC50 DDX39A CELA2A RAB27B EPCAM DOK1 HIP1 CXCL3 SIT1 MZT1 ITGA6 NUDT15 CST7 MATN2 XPNPEP2

Column: mmc1.xlsx-ST8-Unnamed_205
Genes (44): C1QTNF9 GMPR EDNRB KRT14 MLLT1 KRT8 CIT CHL1 TRIM40 ARHGAP5 GZMB MRPS16 RAB39B SHD GTF2IRD1 SMOC2 LILRA6 PDLIM7 EHD3 TBC1D5 NFE2 FOLR3 TPSD1 FRMD4B ATXN2 NRXN3 ST3GAL1 HMOX1 PRC1 MMP15 CXCL1 VSIG10L SAXO6 AMY2B CD164L2 BLVRB CEP350 DHODH PCDH17 ANXA4 FES APPL2 ADAM15 PTPN6

Column: mmc1.xlsx-ST8-Unnamed_206
Genes (45): PALM3 FXYD5 CXCL3 UROS GOPC PRTFDC1 GRSF1 RIGI GNPDA1 PRKCQ GSAP MYO6 MKI67 MRPS16 DOK1 PFKFB2 EPHX2 CA2 STX7 CEP164 FAM3D CLIP2 MNAT1 FCGR3B ANXA10 RAB3GAP1 PDGFB CD2 NHERF1 MET NFATC1 PDIA5 SPINK8 PARD3 RAB39B CASP9 SDCCAG8 ARG2 CSPG5 TMED4 SHD TCTN3 DDX39A PDGFA SRC

Column: mmc1.xlsx-ST8-Unnamed_207
Genes (48): LYN ITGAX TMED8 FAM3D FKBP5 AKT3 TOP1 LILRA6 PPM1B HIF1A AMY2B TLR2 OPHN1 GZMB IL10 CEP85 ADAM15 CCL24 SH3BGRL2 C1RL SUMF1 EDEM2 PRKG1 ARHGAP5 WFIKKN1 NUB1 RILP GALNT3 PDIA5 CASP9 GTF2IRD1 UBE2B ATXN2 GIPC3 LYPD3 DNAJC6 RAB39B LPP TSPAN8 CEP164 BCAN NRTN CMIP ANKRA2 IL33 ADAMTS8 TACC3 ITIH5

Column: mmc1.xlsx-ST8-Unnamed_208
Genes (45): CGN PPP1R9B CDK1 MET HPSE GALNT3 LAT PCDH17 NFKB2 KIF22 IFIT3 BLVRB CHP1 BCAN CADPS PALM3 PRR4 ALDH3A1 PDE5A C1GALT1C1 AMY2B ARTN SSB MAP4K5 KIAA1549 DNAJC6 GMFG PCDHB15 KAZN TINAGL1 PKN3 SH2B3 MSLN RAB3GAP1 VIM CPAP CSF2RB WASF1 CNST CEP164 RAD51 CACNA1C GSAP PRKG1 SHD

Column: mmc1.xlsx-ST8-Unnamed_209
Genes (44): EVI2B GALNT3 BANK1 MAPT LIF GBP4 TMED4 AGR2 CTF1 ANKRA2 CLPS RAB3GAP1 MAP3K5 PCDH17 PLXDC1 TIMM8A ATXN2 MTSS1 UROS CIT HIP1 LHPP LAT DDX39A CD302 FHIT KAZALD1 TRIM5 PRTFDC1 VAV3 AMPD3 IMPA1 APPL2 STK4 NFKB2 LTB MYO9B FKBP7 TP53BP1 PLCB2 UBE2B CHP1 PAIP2B ADAM15

Column: mmc1.xlsx-ST8-Unnamed_210
Genes (43): LAT PARD3 GALNT3 ITGA6 EDNRB EPS8L2 PHACTR2 CASP3 CXCL14 LY75 REG3G RNF43 TOP1 VCAN GIPR CAPS LILRB5 GTF2IRD1 BTC NCK2 ITGB1BP2 PAIP2B NID2 DDX39A ANKRA2 SMARCA2 ATF2 LAT2 ALDH3A1 UROS ITIH5 VPS4B DGCR6 WIF1 BLVRB LYSMD3 ADAM15 CACNA1C MMP15 CASP9 FOXO1 NAGA RALB

Column: mmc1.xlsx-ST8-Unnamed_211
Genes (44): MRPS16 PRC1 ITGA11 SHD GTF2IRD1 CPAP SAXO6 RNF43 RHOC KITLG TNFRSF8 RALB PCDH17 CIT ANKRA2 DDX39A PRG2 SESTD1 DDX53 TACC3 CHL1 PDLIM5 SFTPA2 CRNN TRIM21 TP53BP1 GBP2 CD40LG EVI2B CEACAM5 OLFM4 MXRA8 NPTX2 CEP164 NTF3 LTB SH3BGRL2 LILRB5 PIK3AP1 CDK1 GCLM BTN2A1 CEND1 CCL28

Column: mmc1.xlsx-ST8-Unnamed_212
Genes (46): PDIA5 RHOC PRTFDC1 VSIG10L TNNI3 GTF2IRD1 EFNB2 TMED4 IL33 FGR DOC2B CLIP2 CXCL5 SF3B4 CALCOCO1 UROS STX1B UBAC1 PPP1R14A LAT2 SSB KLHL41 NPTX2 RAB39B LHPP CACNA1C FUCA1 SIRT1 LYSMD3 C1QTNF6 AARSD1 DGCR6 IGF2BP3 RBPMS2 F10 TYRP1 CPAP ANGPT1 IFIT3 LTB NRTN MYOM1 MYOM2 DYNC1H1 FKBP1B STX3

Column: mmc1.xlsx-ST8-Unnamed_213
Genes (44): AMPD3 MXRA8 ADAM15 NEXN ARHGEF5 TMED4 CA9 PTPN9 TTN NPTX2 MYOM1 STX3 KIF20B GIPC3 ACADM MNDA EIF1AX EVI2B TGFB2 ADAMTSL5 IL2RG CEP85 CAMSAP1 MITD1 NFU1 CORO1A PLXNA4 CASP2 RNF41 RBPMS2 FOXO3 C1QA ANKRA2 CHP1 COL6A3 PTEN PDE5A NEDD4L CGN SHD SLK IFIT3 EXTL1 CDKN2D

Column: mmc1.xlsx-ST8-Unnamed_214
Genes (47): SIRT1 TFPI CXCL14 PDRG1 PROK1 GATA3 PSTPIP2 CEP164 FOXO3 ADAM15 CA9 CLASP1 ACTN2 ACHE ICA1 ITGA6 C1QTNF9 VAV3 MTSS1 SPTBN2 SCARB1 AKR1B10 RBPMS2 HIP1 DDX39A CXCL1 LYSMD3 MYCBP2 ATF2 IL11 TMED4 ZNF174 PADI2 GNE CPOX PCYT2 ATG4A S100A14 TEF TPSAB1 ATP6V1G2 IL2RG MXRA8 PIK3AP1 TRIM5 CHGA CASP9

Column: mmc1.xlsx-ST8-Unnamed_215
Genes (47): SLMAP CXCL3 SKAP2 FH CCDC50 MYO6 RAB11FIP3 FHIT COL28A1 TRAF2 NEDD4L SIRT1 SNCA LYSMD3 GBP2 PRL SDCCAG8 SAXO6 HIP1 TMED1 CEP164 SLK NDST1 GTF2IRD1 NRGN STX1B ACHE ANXA3 AGBL2 BGLAP MXRA8 CEP85 MECR ADAM15 DOK2 PRC1 USP8 TGFB2 DYNC1H1 COL9A2 KRT17 SMAD3 ITIH5 DPT IL1B CASP1 ALMS1

Column: mmc1.xlsx-ST8-Unnamed_216
Genes (49): NEDD4L STX5 LSM1 MXRA8 AMPD3 DNM1 KIAA1549 SCN2A PRC1 NEXN SAP18 EVI2B UNG PDRG1 TMED1 IRAK4 GCLM MYL1 FCGR3B PRG2 THTPA SPTBN2 ALDH3A1 MAEA PCDH12 CELA3A CAPS KRT14 BMP4 ANXA3 ERBB2 CASP7 WAS MMP15 LILRA6 PPP1R12A IL34 CEP164 PADI2 CPXM1 MYO6 SIRT1 TMED4 DHODH SLK NRTN PCDH17 CASP10 GOPC

Column: mmc1.xlsx-ST8-Unnamed_217
Genes (48): SCARB1 PTPN9 S100A14 MRPS16 NDST1 EPHX2 DGCR6 PDIA5 L3HYPDH PECR IGHMBP2 RRAS NEXN MAP2K6 IFNG COL28A1 HPSE CEP112 UBE2B SIRT1 SLK ASRGL1 DLG4 EFNA4 PTPN6 FES ITGA11 PDE5A KLHL41 TPSD1 CEND1 SCN2A CLSPN PDGFA ADAM15 NGFR PCDH17 ERBB4 ANKRA2 DHODH TMED1 ITIH5 CD69 AKT2 RAB33A NRTN NT5C3A STX1B

Column: mmc1.xlsx-ST8-Unnamed_218
Genes (48): CXCL1 DLG4 CD33 TRIM26 VTA1 IPCEF1 PDE5A PFKFB2 RAB39B NFU1 ERBB4 DNAJC6 SRC UROS KRT8 DHODH CEACAM6 CEP164 DTX3 DTD1 SERPINH1 OPLAH CA2 LYPD3 SSBP1 SPTBN2 CRYZL1 SLK PADI4 SOX2 LYSMD3 PVALB PDRG1 FAM13A GNPDA1 ACOT13 NTRK3 CEP170 MMP15 SLC39A14 WFIKKN1 ATF2 NTF3 STX7 ANKRA2 MYOM1 STX1B S100A14

Column: mmc1.xlsx-ST8-Unnamed_219
Genes (45): IGHMBP2 PCSK7 NFKB2 TNFAIP8 ITIH5 TRIM5 CORO6 TRIM25 CTF1 CHL1 ENO2 FUCA1 EPHX2 WASF1 FAM3D KRT8 SPTBN2 S100A14 NOS2 AMPD3 PALM SUMF1 PRL MGLL CA2 GNPDA1 DNM1 CCL2 TLR2 ANKRA2 ERBB4 PRTFDC1 MXRA8 ARFIP1 TAB2 APPL2 CPAP CAT SH3BP1 RILPL2 AMY2B STX6 TMED1 AKR1B1 TPSAB1

Column: mmc1.xlsx-ST8-Unnamed_220
Genes (47): CPAP DHODH SMARCA2 BANK1 CCL28 SOX2 CRTAP LYPD3 UXS1 FLI1 CA3 PRR4 EHD3 CAPS OMD STX3 PTPRH TGFB2 PVALB CASP9 EVI2B KRT8 ATF2 LYN CLASP1 SMAD5 SV2A MYBPC2 MYL4 DOK2 ITGA6 PCDH17 VAV3 CLIP2 MST1 PADI2 CADPS MANSC4 ARHGEF10 PLEKHO1 LAT2 ATXN2 ARG2 AOC3 PPP1R12A ZBTB16 TDRKH

Column: mmc1.xlsx-ST8-Unnamed_221
Genes (47): OSBPL2 CDK1 WFIKKN1 FUCA1 CLPS PNMA2 IGHMBP2 UROS MAPT FRZB FKBP14 GMFG LYSMD3 ARHGEF10 FGF2 PMM2 ATXN2 TTN GRK5 GALNT3 GIPC3 RCOR1 SUMF1 BLVRB AGR2 CA3 BIN2 HS1BP3 ARFIP1 PDE5A TSPAN8 PRTFDC1 KRT17 NEB CPAP A1BG BACH1 TAB2 SMAD1 EPHX2 RWDD1 PCDHB15 IVD EVI2B CASP1 ERBB4 SIRT1

Column: mmc1.xlsx-ST8-Unnamed_222
Genes (48): PIK3AP1 MANSC4 LYPD3 SMARCA2 EVI2B BLVRB SLK SESTD1 ICAM5 CENPF ZNF174 SERPINH1 CPXM1 PPP1R12A RABEPK GIPR SUMF1 CASP8 AIF1L PTTG1 MAP4K5 MNDA SPAG1 MRPS16 CADPS NID2 PLXNA4 RGS10 ANKRA2 LILRA6 ALDH3A1 EIF2AK2 CASP1 MXRA8 CEP170 PTPN9 PDGFA PDLIM5 COLEC12 SSH3 PVALB PSMG3 VASH1 LYSMD3 IL34 MILR1 LILRB5 IMPA1

Column: mmc1.xlsx-ST8-Unnamed_223
Genes (48): ALMS1 DDX39A CLPS ACVRL1 RBPMS PRR5 KRT19 SUMF1 CTLA4 FRZB NAGA RAB33A GLRX TST TNFRSF8 NRTN LYAR CADPS ACTN2 ITGA11 HEBP1 PLEKHO1 USP8 SKAP2 TSPAN8 OPLAH EDIL3 CSF2RA CHP1 AFAP1 PNMA2 VCAN CORO6 CPAP SIRT1 PCDHB15 SYTL4 MYL4 ACHE HSD17B14 LYSMD3 GCLM MXRA8 TBC1D23 OLFM4 SF3B4 PSTPIP2 PDLIM5

Column: mmc1.xlsx-ST8-Unnamed_224
Genes (47): CEACAM5 CRNN PTTG1 MXRA8 SLITRK6 TGFB2 STX7 RNASE4 EVI2B RAB39B GTF2IRD1 GIPR EIF1AX PLCB2 SLA2 CAPS VSIG10L SPRY2 CEACAM3 CNPY4 PDGFA WAS CADPS DHODH RBPMS RILPL2 KAZALD1 CA13 IL20RB ACTN2 SF3B4 NOTCH3 SLC13A1 VASH1 SLK ANXA3 TBR1 CCAR2 CLPS GCLM BST1 CXCL14 CPXM1 SIRT1 FGD3 TRIM25 CAT

Column: mmc1.xlsx-ST8-Unnamed_225
Genes (46): EPB41L5 HMMR SESTD1 SPRED2 PSTPIP2 OMD VPS4B GBP2 DTD1 DPP6 CLPS FN1 BNIP2 AMY2B CEP152 SHD KAZN BDNF FGF2 HEBP1 SLK CD33 SPTBN2 ANXA4 NDST1 GNPDA1 ASRGL1 CEP290 GIPR PTEN PLEKHO1 NTF3 THTPA SIRT1 LY75 GLRX CHGA PPP1R12B SLIRP CAMSAP1 FOLH1 MIF PAK4 HSPG2 LYSMD3 TLR4

Column: mmc1.xlsx-ST8-Unnamed_226
Genes (48): ATP6V1G2 IL17F TMED4 RIGI TMED1 STXBP1 FGD3 CLMP EREG TNC COL9A2 NHERF1 DDA1 IL20RB GATA3 SESTD1 DOC2B DHODH MXRA8 SLK EXTL1 TPSAB1 FOLH1 TRAF3 SNCA NCF2 FMR1 CCDC50 RGS10 C1QA CLPS IFIT3 PDRG1 AK1 SPTBN2 CDK1 COL24A1 MICALL2 MNDA TNN HSD17B3 STX1B FEN1 CTF1 GCLM CPXM1 SF3B4 ARG2

Column: mmc1.xlsx-ST8-Unnamed_227
Genes (48): EIF2AK3 IL10RA ADAM15 FMR1 LCAT CCDC50 VAMP8 GMPR DHODH PADI2 PPP1R12B ITGA6 TMED1 IL33 MAEA AKT3 KITLG TBR1 PIBF1 C1QTNF9 FGF2 ADAMTSL5 AREG SPTBN2 GRAP2 GLRX CRTAP AKR1B10 ATXN2 LILRA6 KLHL41 PRL SIRT1 SF3B4 TNC GNPDA1 HEBP1 NFATC1 VCAN LPP MYOM2 DOK2 ATP6V1G2 BCR NUDT2 ANGPT1 OMD SH3BGRL2

Column: mmc1.xlsx-ST8-Unnamed_228
Genes (46): PLXNA4 VSTM2L TLR2 LAT2 GNE CEBPA GIPR ERBB4 SPTBN2 SLMAP SUMF1 KRT14 RABGAP1L GRK5 CD2 FN1 CPA2 BLVRB DHODH PKN3 CCDC50 IL10RA KAZALD1 CEP164 ACRV1 MNDA GLT8D2 PDE5A NDRG1 MANEAL RBP1 VCAN MYO9B TMED1 S100A12 CASP10 SRC ANXA4 NEDD4L FOLH1 IRAK4 CD1C UXS1 TRIM21 FGD3 PPM1A

Column: mmc1.xlsx-ST8-Unnamed_229
Genes (45): STX6 ERBB4 S100A14 LILRA6 CORO1A YOD1 GLT8D2 IL34 CEACAM21 GNPDA1 TST STXBP1 CEP290 MAEA SLIT2 NT5C3A CHP1 OSBPL2 C1QTNF6 CLPS VTA1 IL7R DNAJC6 PRKG1 TPSD1 ITIH5 DGCR6 IVD PER3 NEDD4L PDZD2 TMED1 RAB33A IL3RA NHERF1 ARHGAP5 WASF1 DIABLO FOLH1 ADAM15 ZBTB16 MANEAL STK4 DHODH ATP6V1G2

Column: mmc1.xlsx-ST8-Unnamed_230
Genes (45): TRIM5 DAPK2 NID2 MCEE DHODH PRKD2 CEP164 CCDC50 SYTL4 BIN2 GRSF1 CRNN AOC3 CHL1 AKT3 FLI1 FXYD5 CRTAP SESTD1 TBC1D23 PIK3AP1 CCER2 PER3 EIF2AK3 ERBB4 NT5C3A CD33 CA13 NEK7 DDX39A ALDH5A1 ATP6V1G2 TRAF3 PCDH17 IGHMBP2 BST1 MICALL2 FEN1 ARHGEF5 TIE1 FMR1 CRYM NTF3 AKR1B10 PVALB

Column: mmc1.xlsx-ST8-Unnamed_231
Genes (45): EDNRB ARHGEF12 GTF2IRD1 LPP AMOTL2 LHB CHAC2 PPP1R14A ITM2A PSMG3 CETN3 UNG PRKD2 EIF1AX HIF1A MMP9 VCAN FOXO1 GIPC3 CTF1 GALNT3 PDGFB ERBB4 PTPN6 ACTN2 CSF2RA EFNB2 UROS VAV3 NEK7 VCAM1 SLITRK6 NRGN CCDC50 NFATC1 COL9A2 PNMA1 IL10RA CPA2 AKAP12 SUMF1 SESTD1 ITGB1BP1 ST3GAL1 GLT8D2

Column: mmc1.xlsx-ST8-Unnamed_232
Genes (46): GOPC FN1 ITM2A CXCL1 CNPY4 SUMF1 RANBP1 ST3GAL1 MAEA ANKRA2 NAP1L4 CTSH TAB2 NTRK3 LILRB5 SRC ARHGEF10 MDGA1 THTPA CAPS TPSAB1 RAB27B FES MAVS MAPK13 FOXO1 KITLG PPP1R14A DGCR6 CLSTN2 CADPS DKK3 GLT8D2 BMP4 MANEAL CEACAM21 BCAN ATG4A PCDH17 SH3BGRL2 FZD8 PKN3 SF3B4 NFAT5 PLA2G4A CARHSP1

Column: mmc1.xlsx-ST8-Unnamed_233
Genes (43): SSB UNG PAK4 KRT8 LMNB1 KLHL41 MCEE VSIG10L CPAP OPHN1 LYN CEP85 RAB33A EIF1AX SLC51B BCAN PDGFB CCL19 PER3 BRSK2 RBPMS2 DOK1 CD40LG AFAP1 ATP6V1G2 KRT14 CLPS MICALL2 CASP9 AK1 SERPINB5 GOLGA3 OSBPL2 LAT2 MSLN CARHSP1 FCRL3 SCGN COL28A1 CADPS TLR2 NFKB2 DAAM1

Column: mmc1.xlsx-ST8-Unnamed_234
Genes (45): MZT1 PDZD2 APOBR PTPN6 PDP1 SPRY2 SH2B3 PADI2 PNMA2 ACHE PHACTR2 PPP1R14A EVI2B CRTAP PPBP CXCL3 PAIP2B CEP112 IL33 ANGPT1 SNX2 FUCA1 CLPS NFKB2 CDH5 RALB GIPR PFKFB2 MITD1 SMPD3 ATF2 DOK1 ATP6V1G2 CCDC50 PIK3AP1 ELAVL4 EPHX2 SF3B4 ADAM15 BST1 VSTM2L RAB33A MET PINLYP FZD8

Column: mmc1.xlsx-ST8-Unnamed_235
Genes (45): SLMAP PAIP2B SRC PTTG1 SHMT1 PRG2 LRRN1 CD33 CEACAM5 RILP TBR1 SUGT1 DLG4 STX3 LYSMD3 SNAP23 RAB27B AIF1L CCDC50 SKAP2 ASRGL1 MYCBP2 ELAVL4 APOA1 CPAP CLSTN1 CASP3 DNAJC6 CD1C HSBP1 CRTAP THTPA SESTD1 STK4 YOD1 FCRL6 ITIH5 TPSAB1 SAMD9L IFIT3 BST1 GYS1 GIPR FRMD4B TBL1X

Column: mmc1.xlsx-ST8-Unnamed_236
Genes (45): GMPR TPSD1 NTF4 EVI2B KIR3DL1 FN1 CEP85 ANGPT1 DENR ALMS1 FRMD4B STXBP1 CEACAM6 KRT19 IL34 SPRED2 SF3B4 CYB5A ANXA4 CD276 BCAN STX1B MXRA8 KIAA1549 HSBP1 IL2RG ENO2 TLR2 TRIM5 ARID4B SESTD1 CORO1A CASP3 GZMH TNFAIP8 CD2AP VSIG10L GLT8D2 STX3 EPB41L5 MST1 SH3BP1 THTPA ZNF174 GRIK2

Column: mmc1.xlsx-ST8-Unnamed_237
Genes (46): MCEE TOR1AIP1 DGKZ IL11 ALMS1 TMED8 LHB FUCA1 RIGI CHL1 MYO6 CA3 ZBTB16 MAPK13 AKR1B10 GBP4 FOLH1 CXCL1 CRYM MAEA ARHGAP25 ITGA11 KITLG CPXM1 GALNT3 PRL SIRT1 HPCAL1 HIF1A DDA1 CLIC5 CLIP2 LYPD3 GRIK2 CRTAC1 CCL19 NFKB2 TMEM106A CXCL3 PADI2 ZNF174 MYOM3 EIF1AX SF3B4 PLXDC1 SV2A

Column: mmc1.xlsx-ST8-Unnamed_238
Genes (47): PAIP2B LAT2 MYOM1 HPCAL1 WIF1 BIN2 MAP4K5 ADAMTSL5 ALMS1 SLMAP SLK FABP2 EIF2AK2 NRGN FN1 CES3 CLIP2 PPP2R5A ICA1 NFKB2 LYN SERPINE2 PCDH17 EIF5 BNIP2 FOLH1 AOC3 CSF2RA PTPN6 MGLL TBR1 LYAR CA9 PDE5A ATP6V1G2 IL2RG OSBPL2 GRK5 CASP7 S100A12 LAT FCGR3B ST3GAL1 SUSD4 SCN2A MMP10 EPB41L5

Column: mmc1.xlsx-ST8-Unnamed_239
Genes (46): MYL4 FOSB STX3 CACNB3 DXO CEP290 CCL28 CRYGD SLC39A14 FOLH1 IL34 CST7 CASP10 TRIM25 FKBP5 NRGN UBE2B C1QA DYNLT3 PIK3AP1 LDLRAP1 ARHGAP25 HMOX1 PAIP2B SIT1 SLC16A1 PPP2R5A FGR ANGPT1 AMN CCL19 CTSF ITGB1BP1 SLC51B PCSK7 RILP CCAR2 ATP6V1G2 FN1 CASP8 MFAP3L ITGA6 NTRK3 CARHSP1 SPTBN2 CCDC50

Column: mmc1.xlsx-ST8-Unnamed_240
Genes (47): CMIP ZNF174 MTSS1 AXIN1 SKAP2 ENPEP MAVS GCNT1 SIRT1 GCG HCLS1 BOC CIT LSM1 ATP6V1G2 OLFM4 DNAJC6 TGFB2 AGR2 GLT8D2 TMED1 EPHA10 UROS SCGN VAV3 CCDC50 FMR1 CEP112 OLR1 UXS1 FKBP5 SMPD3 CCER2 ALMS1 PLXDC1 MYBPC2 CCL28 MYO6 MAP3K5 CLEC11A RNF43 CORO1A PFKFB2 STX3 SRC FGF2 DAB2

Column: mmc1.xlsx-ST8-Unnamed_241
Genes (47): FRMD4B FLI1 RTN4IP1 PRL DNAJC6 ANGPT1 ARHGEF10 MNDA ALMS1 ARID4B MAP3K5 CNTNAP2 ASRGL1 CSF2RA OPLAH EBAG9 AMY2A PLXNA4 VASH1 SKAP1 DAAM1 GLT8D2 DHODH MANF CCL2 TBCC SERPINH1 ARHGAP5 CXCL5 CCDC50 ARHGAP25 MYBPC1 CRYGD PARD3 SMPD3 STX7 CCL19 DGCR6 GRSF1 PDRG1 MAEA SPTBN2 S100A14 IL10RA DLG4 MICALL2 IGHMBP2

Column: mmc1.xlsx-ST8-Unnamed_242
Genes (46): CORO1A NAP1L4 NTF4 CGN GRIK2 LSM1 MAEA GLT8D2 PDGFB CCER2 PSMG3 RILPL2 TNNI3 CEACAM5 UXS1 PER3 GMFG IGHMBP2 CTLA4 CEP112 NPTX2 PARD3 FKBP7 PPM1A TBC1D23 PYY GALNT3 SCN2A EGF CASP9 SMAD3 ITGA11 HIF1A MCEE CA13 AIF1 NTRK3 YES1 CASP1 CXCL6 SPESP1 EDIL3 ANKRA2 NFATC1 PSRC1 ERBB4

Column: mmc1.xlsx-ST8-Unnamed_243
Genes (46): SNX2 ATF2 BMP4 ERBB4 GALNT3 VTA1 LRRN1 CSF2RA PRL MAEA HPCAL1 PKN3 LIF SOX2 CRYGD MGLL DOK2 NFKB2 LRP2 HPGDS MAN2B2 KAZN RBPMS2 GNE ARL13B TST KLHL41 PTPN6 GNPDA1 TIE1 PCSK7 SV2A IL33 WAS RHOC MST1 FKBP1B MCEE COL9A2 CGN PPP1R14A SIRPA NCF2 APOBR MYL11 NMI

Column: mmc1.xlsx-ST8-Unnamed_244
Genes (47): FKBP1B SH3BP1 TPSAB1 TEF TAB2 IL13 PTN PSTPIP2 GRK5 NCF2 EIF2AK3 M6PR PRKG1 S100A3 CA3 CPAP EIF2AK2 MCEE CEACAM5 IGHMBP2 EPHA10 PTPN6 SUMF1 ITGB1BP2 NTRK3 C1QA NRGN ACHE IDS HLA-DRA KRT19 ASRGL1 VCAM1 ANKMY2 LAT ANXA3 RALB PSMG3 SLC39A14 CD3E MILR1 NCAM1 STX3 BDNF SCN2A SRC CA13

Column: mmc1.xlsx-ST8-Unnamed_245
Genes (47): CCL24 MST1 SOX2 MMP1 PTPN6 NEXN ANXA3 FOSB DYNC1H1 CRYGD TBL1X CCL20 MGMT KRT8 CADPS NOTCH3 LILRA6 CEP152 DAB2 DYNLT3 STX3 BCAN TGFB2 AFAP1 BST1 LMNB1 IGHMBP2 PVALB ITPA LDLRAP1 SLAMF7 CEP85 YES1 PLCB2 SLA2 WASF1 NPTN KRT14 FOXO3 EVPL ZNF174 LPA CORO6 SRC APOBR DPP6 COMMD9

Column: mmc1.xlsx-ST8-Unnamed_246
Genes (47): MDGA1 SUMF1 EVI2B CLPS CAPS DLL4 MMP9 ACP6 SMTN ANXA4 LIPF MAVS NFAT5 BCAN FGD3 CD2 FABP2 FKBP14 LTB EPHA10 SOX2 ITGB1BP2 PRC1 CA3 SNCA TTN TAB2 RRM2 CNPY2 CEACAM5 PSMG3 PADI2 CTF1 GMPR SLC39A14 COL9A2 SHMT1 SRC VASH1 S100A3 CCL19 GOPC CYB5A TSPAN8 SLAMF8 CCAR2 HIF1A

Column: mmc1.xlsx-ST8-Unnamed_247
Genes (45): CD69 CCL13 FN1 CEND1 VASH1 PHACTR2 LRTM2 HS1BP3 MYOM3 FOXO1 CTSH APOA1 LYSMD3 RIGI OLFM4 IGHMBP2 MYCBP2 STX1B IL7R SDK2 BCAN ZNF174 RRAS CDC27 C19orf12 CASP2 TNC RGS10 GIPR SLMAP KIF22 TMED8 EDIL3 MICALL2 EIF2AK3 FUT8 PDP1 LSM1 TAB2 MGMT NFKB2 AFAP1 GP6 ARFIP1 GRSF1

Column: mmc1.xlsx-ST8-Unnamed_248
Genes (46): ANKRD54 CHAD EVI5 PAIP2B DOK2 MAP3K5 HIF1A MXRA8 KRT14 S100A14 MMP1 KAZN SLIT2 KLK15 AFAP1 TNFSF12 OMD NUDT15 DTD1 CCAR2 DLL4 PKN3 XRCC4 FOLH1 MST1 CXCL11 GIT1 PSMG3 BRSK2 C2orf69 PRC1 SESTD1 AHSA1 TRIM58 GATA3 METAP1D NDST1 RABEP1 CMIP IL34 PYY PNMA2 MITD1 VSTM2L SH2B3 APPL2

Column: mmc1.xlsx-ST8-Unnamed_249
Genes (46): BANK1 PIK3AP1 ANKMY2 CD276 ACTN2 ACRBP FEN1 SIRT1 DNAJC6 RRAS TIE1 ARTN BRAP GIMAP8 HEBP1 MAP2K6 MILR1 IL2RG PPP1R12B OPLAH PINLYP ARHGEF5 TNFAIP8 STX1B SF3B4 REEP4 DLL4 GLT8D2 PLXDC1 STX3 SOX2 CLIP2 DAB2 ST3GAL1 PLCB2 NTF4 NPTX2 PNMA2 LRTM2 ENOX2 NFKB2 NDST1 PDRG1 MSLN CA3 TACC3

Column: mmc1.xlsx-ST8-Unnamed_250
Genes (46): PHACTR2 PFDN2 ADAMTSL5 SYTL4 MAPT NEDD9 SNCA EIF4G3 PAIP2B RBPMS2 CARHSP1 CAMSAP1 CXCL1 WIF1 TMOD4 PNMA2 PPP1R12B ITGA6 SLK GRK5 POMC CD2AP TBR1 ZNF174 HS1BP3 BIN2 TAB2 ANKRD54 UNC5D PDRG1 PTTG1 GIPC3 THTPA KRT19 SV2A CD33 EIF2AK2 CSF2RB GPA33 RILPL2 SSH3 MNAT1 FLI1 REG3G IL10RA LRTM2

Column: mmc1.xlsx-ST8-Unnamed_251
Genes (46): MANEAL ITGB1BP1 PDCL2 PTTG1 EDNRB EPO SMARCA2 STK24 MKI67 SLIT2 TNC OLR1 CCS RALB DAB2 ACTN2 MAPK13 PRG2 FBP1 UXS1 STX3 CDK1 CRTAC1 AFAP1 FN1 SPRED2 ELAC1 S100A3 PNMA2 CSF2RA ALMS1 CPXM1 ANGPT1 DOK1 NAGA WWP2 NFAT5 GALNT3 SAXO6 NOTCH3 TMED1 PRL ACHE PDLIM5 CTF1 TDRKH

Column: mmc1.xlsx-ST8-Unnamed_252
Genes (47): CCL2 SNX2 ACTN2 VCAN MYO6 NEXN ZNF174 SCRIB DHODH UXS1 CXCL17 VTA1 TPSD1 LAT HIP1 FAM3D FOXO1 RBPMS HEBP1 FOSB LILRA6 ARTN FRMD4B SERPINE2 S100A14 S100A12 TLR3 PDP1 PTTG1 CNP SMPD3 KRT8 OLFM4 FOLH1 CASP2 DLL4 CA14 TCN1 APOD BID ARL13B CCAR2 ACRBP CRKL STX3 VASH1 PTPN6

Column: mmc1.xlsx-ST8-Unnamed_253
Genes (48): VTA1 DDA1 CASP2 GATA3 FZD8 TSPAN8 ITGB1BP2 GNPDA1 MST1 ALMS1 ZNF174 TNNI3 IGHMBP2 PALLD FCRL5 DAPK2 MICALL2 SH2B3 SLC16A1 NEB IL10RA MAPT TLR4 RBP1 TRDMT1 LRTM2 HPCAL1 CIT FHIT TYRP1 STX1B CEP112 FGD3 PRUNE2 LSM1 ALDH2 PDIA5 SPRED2 SNCA CCND2 ATP6V1G2 SLAMF7 KITLG DGKA KLK4 CYB5A TIE1 LILRB5

Column: mmc1.xlsx-ST8-Unnamed_254
Genes (48): RAD51 PNMA2 LTB CNPY2 CHRDL2 TNC MANEAL ENTPD5 MGLL IL33 NFATC1 ARHGEF5 CA3 IL10RA SCN2A MAPK13 SUMF1 FXYD5 MRI1 HEBP1 AREG PDE5A INSL3 FRZB SRC CDKN2D LYN PDGFB CEP290 IGHMBP2 TMEM106A MGMT ASRGL1 PTEN PHACTR2 STK4 VCAM1 LAT2 ALMS1 PDZD2 CCDC50 EDIL3 VASH1 PDLIM5 LSM1 PDRG1 GALNT2 NEK7

Column: mmc1.xlsx-ST8-Unnamed_255
Genes (46): PSMG3 KRT8 PTRHD1 MANEAL LAG3 GLT8D2 PPP1R12B SNX2 RCC1 PRL SHMT1 NIT2 YOD1 ITPR1 ADAMTSL5 CHM RNF43 TPSAB1 RBPMS SPESP1 CAMSAP1 CRYGD PKN3 LPP CHAC2 FGR UNC79 PRG2 MITD1 TSLP CLPS IL10RA PRC1 SV2A CXCL14 NCK2 MET CASP3 KIF22 CCAR2 SSH3 CAPN3 VSTM2L EDIL3 PTTG1 ST3GAL1

Column: mmc1.xlsx-ST8-Unnamed_256
Genes (47): CXCL1 TPSD1 CEP85 TAB2 S100A3 PRKG1 SH3BP1 HSD17B14 CRTAP PLXNA4 SLC28A1 THTPA BCAN CASP10 CCL8 STX5 MAP3K5 GOLGA3 EPHA10 LSM1 CDK1 M6PR CST7 ACRBP BST1 TCL1A RILP KLK14 GBP2 SERPINE1 SNX2 SPRED2 VAV3 SCN2A SCGB1A1 MANEAL S100A12 MDGA1 NCF2 ARFIP1 CYB5A CLIP2 PTPRH MAEA BOC TRDMT1 CARHSP1

Column: mmc1.xlsx-ST8-Unnamed_257
Genes (47): HSD17B3 NDST1 CLEC11A CORO1A PADI2 FAM3D BRSK2 HEBP1 PHACTR2 EPHA10 CTSF USP8 S100A14 TANK CASP10 CD33 IGHMBP2 SNX2 CDKN2D HSD17B14 DAPK2 NEK7 WASF1 SCRN1 DOK1 PRKG1 ALDH5A1 PTEN IVD AFAP1 DAB2 DNPH1 PLCB2 ANKRD54 CD3E UXS1 AGR2 ITGB7 ARHGEF10 PARD3 PLEKHO1 MCEE TYRP1 MYBPC1 AZI2 PAIP2B TAB2

Column: mmc1.xlsx-ST8-Unnamed_258
Genes (47): SOX2 TBC1D5 MILR1 NEDD4L ICA1 CRYGD CASP8 CASP1 SESTD1 IGHMBP2 MTSS1 CTF1 PFKFB2 MEP1A CYB5A ARID4B MAPK13 CLSTN1 IL34 LYN SMAD3 IL32 NPTX1 PDRG1 CEP290 STXBP1 AKAP12 CPXM1 PTPN6 TTN ARHGEF5 ST3GAL1 CAMLG ELAVL4 S100A14 CXCL14 KAZALD1 PTPN9 STAT5B PRR4 NPTXR GCNT1 AFAP1 PNMA2 S100A3 EIF2AK2 AMOTL2

Column: mmc1.xlsx-ST8-Unnamed_259
Genes (48): SRC SF3B4 ZNF174 PRKD2 AIF1L ST3GAL1 PRL GBP2 WFDC1 IMPA1 PSMG3 NAGA L3HYPDH GTPBP2 RILP LMNB1 BGLAP NUDT15 TACC3 BMP4 PTRHD1 TANK VCAM1 IL10RA MAPK13 AHSA1 COMMD9 TRIM21 TRIM26 PDIA5 SNAP23 CXCL6 PTTG1 DAAM1 TAB2 RRM2 DBNL IGHMBP2 KAZALD1 KLHL41 FOSB CARHSP1 CHAC2 ACTN2 SMARCA2 LY75 FRMD4B KRT8

Column: mmc1.xlsx-ST8-Unnamed_260
Genes (48): LY75 PAK4 PDLIM7 DNM1 CHM GRIK2 BCAN IFIT3 DOK1 LHPP AGR2 ZBTB16 CCL19 KRT19 CXCL1 NOS2 DAPP1 EIF1AX PTN CYB5A C1QTNF6 ALMS1 TSPAN8 AFAP1 PTRHD1 MAX SERPINE2 NDRG1 RSPO1 PDZD2 SCN2A SOX2 S100A12 LRP2 CCER2 SPRY2 CARHSP1 BRD3 SMPD3 KRT8 TRIM21 CRYBB1 CSRP3 IL33R MANEAL GZMH SPRED2 ST3GAL1

Column: mmc1.xlsx-ST8-Unnamed_261
Genes (47): CA9 SUGT1 FXYD5 ALDH3A1 EHD3 SOX2 AKT3 DOK1 KLK4 SAXO6 FAM3D RNASEH2A VSTM2L NEDD4L SPRED2 SNX2 FES MYOM1 TLR1 KITLG DLL4 CGN FHIT FN1 CARHSP1 FBP1 NEK7 MTDH DLG4 FABP6 PAG1 MAPT LIF UXS1 HIF1A CSF2RA TRAF2 S100A12 PTPRH HPCAL1 FCGR2A DDA1 TAB2 VASH1 SERPINE2 ELAVL4 SCRN1

Column: mmc1.xlsx-ST8-Unnamed_262
Genes (49): EIF5 DOK1 INPP1 PDE5A TNFRSF8 PRKD2 LRRN1 MYO6 VTA1 LHPP PDRG1 ELAVL4 CD276 PCDHB15 AFAP1 MGLL IL33 NUDT15 FRMD4B LAT2 ICAM2 USP25 PPP2R5A FKBP1B CCL13 NFKB2 APOD YOD1 SORD PPIF PDLIM5 WAS MRPL46 CCDC50 ANXA4 AKT3 TAB2 C1GALT1C1 PFKFB2 MSLN GCNT1 CYB5A LRTM2 LYN CHGA PLCB2 GATA3 TNFAIP8 CACNB3

Column: mmc1.xlsx-ST8-Unnamed_263
Genes (49): DLL4 CTSC RBPMS CAT CLIC5 ELAVL4 PAIP2B AKAP12 CPA2 PPP1R12B MYOM1 NEK7 CIT MDGA1 HEBP1 PDZD2 DIABLO CSF2RB SNAP23 GLT8D2 IGHMBP2 EIF2AK2 PPP1R12A ST3GAL1 STX6 CA1 PNMA2 BCL2L11 SH3BP1 MITD1 APOA1 FRMD4B PDE5A RILP FOXO3 GRIK2 FKBP5 DNM1 PRL IL1B MYO9B CA3 ALDH3A1 C7 GCNT1 ASRGL1 AFAP1 NCK2 BNIP2

Column: mmc1.xlsx-ST8-Unnamed_264
Genes (49): HPCAL1 PTTG1 PRRT3 NUDT15 TLR4 PPP1R14A PHACTR2 HIP1 PRG2 TBC1D23 FOSB DLL4 DOK2 UXS1 SUSD1 TEF EHD3 TJAP1 FCGR3B CAPN3 CDKN2D FKBP5 FGR FRZB ITGA11 EPB41L5 PSMG3 TBC1D5 STX6 LRTM2 DOK1 PRKG1 GLRX STX3 KIF22 MAPK13 TOR1AIP1 MAEA AGR2 PIK3AP1 DDA1 RBP1 DAAM1 SH3BP1 SNAP25 DGCR6 PRUNE2 RGS10 GRIK2

Column: mmc1.xlsx-ST8-Unnamed_265
Genes (49): SOX2 HPCAL1 C1QTNF6 LY75 PDZD2 TOR1AIP1 ITGB1BP2 RILPL2 CEP290 ARHGEF5 ZBTB16 PPP2R5A LAIR2 RRM2B HEBP1 EIF5 PDGFA TPSAB1 GMPR OXT PCDH12 MYOM1 HMOX1 TK1 CES3 CXCL9 CRTAC1 TRIM25 PARD3 KIF22 ST3GAL1 FOLR1 ENPEP SLC16A1 MYOM2 PTPN9 LRTM2 VAV3 PNMA2 SKAP2 BCR CRYGD GBP4 PRG2 CHRDL2 EPHX2 ZNF174 ALDH3A1 TSPAN8

Column: mmc1.xlsx-ST8-Unnamed_266
Genes (49): GBP1 CD1C ARHGAP5 SHMT1 CXCL9 FRMD4B TPPP3 PCSK7 TDRKH S100A12 TPSD1 DOK1 VASH1 LILRA6 TBL1X TAB2 ITGA11 MYBPC1 FMR1 PCDHB15 HEBP1 LPCAT2 ATXN3 SIT1 STAT5B ALMS1 PARD3 FKBP5 EPHA10 PPP2R5A PNMA2 PLXNA4 LPO RNASEH2A PRC1 CHAC2 RPE VPS4B PTTG1 CCL8 TPSAB1 LYAR CASP2 CD2 NGFR VAV3 NDRG1 CEP290 MYL3

Column: mmc1.xlsx-ST8-Unnamed_267
Genes (46): AZI2 GCNT1 WFDC1 CD69 FRMD4B RILPL2 STX5 AOC3 BACH1 GRSF1 KIF22 CAT LRRN1 CXCL17 CPB1 AFAP1 NFATC1 FXYD5 DOC2B SUSD2 SEMA3G FKBP5 CCAR2 WFIKKN1 PADI2 CEP85 IL10RA STAT5B FXN FMR1 LHPP DGCR6 IGHMBP2 SPRED2 CHGA TACC3 IDS TMED8 ARHGEF10 VPS4B KAZN TRIM5 NT5C3A CORO1A SATB1 CXCL1

Column: mmc1.xlsx-ST8-Unnamed_268
Genes (49): CRADD TNFSF12 CASP1 MYOM1 TACC3 CD84 INSL3 CXCL10 HEBP1 GRIK2 PECR AKT2 NCF2 BNIP2 SLMAP CEP170 CGN DGKA FGF2 IL7 KIF22 LYN LSM1 CEP290 LPP CMIP CNTN4 PKN3 PRKD2 PARD3 SH3BP1 NPTN EPB41L5 NCAM1 AOC3 DGKZ EHBP1 TDRKH CUZD1 DLL4 ELAC1 ARHGEF12 MANEAL HSD17B14 IL10RA PER3 HIF1A ARHGEF10 CCND2
